Paper: PMC10591057 (part 2 of 2)
Source: Rummagene, which extracts columns of genes from supplementary tables. Genes are given as human symbols even where the study used another organism, and not in the table's order.

Column: mmc4.xlsx-snRNA-seq_Cluster_3-Symbol
Genes (300): ABCA4, ABCD3, ACAD10, ACE, ACTN4, ADAMTS12, ADAMTSL1, ADAMTSL3, ADGRA2, ADGRB3, ADGRD1, ADGRV1, AFDN, AKAP9, ANK2, ANK3, ANKH, ANKRD30B, APLP2, APOD, APPL2, ARFGAP3, ARHGEF37, ARRB1, ARSB, ATM, ATP13A5, AXL, B3GLCT, BAMBI, BAZ1A, BBS9, BCLAF3, BHLHE40, BMP5, BMPER, BNC2, C7, CACNA1B, CACNB2, CADM1, CALD1, CAMSAP1, CARMIL1, CCL26, CDC5L, CDH11, CDK13, CDR2, CEP89, CERT1, CLU, COL3A1, CPE, CPEB3, CPXM2, CREB1, CST3, CTSC, DAP, DCAF6, DCN, DDR2, DDX39B, DECR1, DENND2A, DHRS3, DLG4, DMXL2, DNAJB6, DOCK5, DOCK9, DYNC2H1, ECE1, EFEMP1, EFTUD2, ENO2, EPHA3, EPS8, F3, FAM120C, FANCC, FARS2, FAT1, FBN1, FGFR1, FGFR2, FHOD3, FIGN, FOXC1, FOXN3, FOXO1, FRMD4B, FSTL5, FUT8, GAB1, GARRE1, GFPT2, GGT5, GLB1, GNB1, GOLIM4, GRK4, GSN, HCN1, HDAC4, HERPUD1, HOOK3, IDE, IDH1, IFNAR1, IGF2R, IGFBP5, INSR, INTS9, ITGBL1, JAG1, JAK2, KALRN, KANK1, KCNAB1, KIAA1328, KIAA1755, KIF21A, KIF25, KLHL24, LAMA2, LAMA4, LDLRAP1, LEPROT, LMO4, LONP2, LRFN5, LRIG3, LSP1, MAP2, MAPK9, MAPKBP1, MARCHF3, MARCHF6, MCC, ME2, METTL9, MOB1B, MOB3B, MT-ATP6, MT-CO2, MT-CO3, MT-CYB, MT-ND1, MT-ND2, MT-ND4, MT-ND5, N4BP2L1, NDUFB8, NEDD4L, NIBAN1, NID1, NNT, NOX4, NRP1, NT5E, NUFIP2, NUMBL, OAF, P3H2, PAK3, PALM, PAM, PAPSS2, PARD3B, PARP6, PARP8, PAXBP1, PCBP4, PCDH15, PCSK5, PCSK6, PDE3A, PDE5A, PDE6A, PFKP, PGM5, PHLDB1, PI16, PIAS2, PID1, PITRM1, PKN2, PLCB1, PLD1, PLXDC2, PPP1R21, PRKCA, PRPH2, PTK2, PTPRS, PZP, RAMP2, RARB, RARRES1, RBMS1, RBP1, RDH10, RECK, RFTN1, RGMA, RGS12, RHOT2, RIMS2, RNF130, RNF19A, RNF38, RP1, RPS6KA2, RPS6KA5, RSU1, SAG, SCARA5, SCD5, SCLT1, SEC31A, SEL1L, SERPINF1, SERPING1, SGCE, SGIP1, SH3KBP1, SH3PXD2B, SLC2A10, SLC47A1, SLC4A4, SLC4A7, SLIT3, SMARCA5, SMOC2, SNX2, SNX29, SORBS1, SORBS2, SORBS3, SOX5, SPG7, SPIN1, SRGAP3, SRSF11, STARD13, STAT5B, STRADA, STX2, STX7, STXBP5L, SUPT20H, TACC2, TANC2, TBC1D1, TBC1D9, TDRD7, TGIF2, TGM2, THSD4, TIMMDC1, TM2D1, TMEM108, TPK1, TPM4, TPST1, TRPM3, TSHR, TTC21B, TTC39C, TTR, TULP4, TXNIP, USH2A, USP10, USP25, UTRN, UTY, VCP, VRK2, VSTM4, WASL, WBP1L, WDR47, WDR86, WIPF1, WNK2, WSB1, WWP1, ZBTB16, ZC2HC1A, ZC3HAV1, ZCCHC24, ZEB2, ZFHX4, ZHX3, ZNF43, ZNF732, ZSWIM5

Column: mmc4.xlsx-snRNA-seq_Cluster_4-Symbol
Genes (331): ABCA9, ABHD12B, ABLIM3, ACSS3, ADAMTS19, ADGRB3, ADGRV1, AGL, AGO4, AK3, AKAP13, ANO10, ANTXR1, AP2A2, APOE, ARAP2, ARHGAP5, ARHGEF10, ARHGEF26, ARHGEF37, ARHGEF6, ARL13B, ASAH1, ASMTL, ASPH, ASTN1, AVIL, BCAT2, BMP7, BRD1, C11orf58, C2orf72, CACNA1C, CACNA1D, CACNA2D3, CADM1, CADPS2, CAMK2G, CCDC88C, CCNL2, CD2AP, CDC73, CDH23, CDKAL1, CEMIP2, CEP162, CEP89, CERK, CHL1, CHST11, CNTN5, COL2A1, COL4A3, COL5A1, COL8A1, COL9A1, COL9A2, COLEC12, CP, CRYM, CSRP2, CST3, CTNNB1, CYP26A1, DCBLD2, DDAH1, DDX17, DGKG, DHRS3, DHX15, DLG2, DNAJB6, DOCK1, DOCK9, DPY19L1, DTNB, DYNC2H1, EFEMP1, EFNB2, EIF2AK2, ELP4, EML1, EML6, ENO1, ENPP2, EPB41L2, EPB41L4A, EPHA5, EPHX2, ERBIN, EYA2, FAM111A, FAM120C, FAM169A, FAM20C, FBN1, FBN2, FCSK, FGD6, FKBP5, FLNA, FLT3, FMN2, FNBP1, FRMD4A, FRZB, GALNT10, GALNT17, GARNL3, GLUL, GNAI1, GNGT1, GPR37, GREB1L, GRIK3, GRIP1, GRM8, GSTP1, HCN1, HDIP1, HECW2, HHATL, HKDC1, HM13, HNRNPA2B1, HSPA12A, HSPA4, HSPG2, HYDIN, IMPG1, INPPL1, IPCEF1, ITPR2, IVD, JAK2, KCNT2, KDM5B, KHDRBS2, KIF21A, KLHL7, KLHL8, KYAT3, LAMA2, LENG8, LIFR, LNPK, LRP1, LTBP3, LYPLAL1, MAL, MAN1A1, MAP2, MAP3K3, MAP3K5, MAPK4, MAPK9, MAPKBP1, MAST4, MCPH1, MCTP1, MCU, MEIS2, MFF, MIPOL1, MMS22L, MROH1, MT-ATP6, MT-CO1, MT-CO2, MT-CO3, MT-CYB, MT-ND1, MT-ND2, MT-ND3, MT-ND4, MT-ND5, MTCL1, MTIF2, MTUS1, MTX2, MYCBP2, MYO16, MYO1D, MYRIP, N4BP2L1, N4BP2L2, NCOA7, NCOR2, NDP, NDUFC1, NDUFS4, NEBL, NECTIN3, NIBAN1, NKAIN2, NOL4, NOTCH2, NR2C1, OCA2, OPHN1, PALLD, PAM, PBRM1, PBXIP1, PCDH15, PDE4D, PER1, PHACTR1, PHLPP1, PHRF1, PHYHD1, PLA2R1, PLAC9, PLCG2, PLEKHA5, PLEKHA6, PLEKHG4B, PLPPR4, PMEPA1, PREX2, PRIMPOL, PTPRK, PTPRM, PWWP3A, PYGB, RAB11FIP2, RAB2A, RAD9A, RALY, RASSF4, RAVER2, RBFOX1, RCAN2, RELN, REV3L, RFC1, RHOT1, RIN2, RIPOR2, RNF115, ROM1, RPS6KA2, RPS8, RRH, RRP7A, RWDD3, SAG, SCARB2, SEMA3A, SEMA3B, SERINC5, SF1, SGSM1, SIPA1L2, SLC13A3, SLC16A2, SLC1A3, SLC25A16, SLC25A27, SLC2A1, SLC43A2, SLC4A7, SLC6A1, SLCO5A1, SMC4, SNRNP70, SNRPD3, SNW1, SORBS2, SORCS1, SP100, SPAG17, SREBF2, SRGAP3, ST3GAL6, STEAP4, STON2, STOX2, STPG2, STXBP5, SUMF2, SWAP70, SYBU, SYNE1, SYT1, TACC2, TARS3, TBC1D9, TBC1D9B, TBL1X, TCF12, TCF4, TEF, TEX9, TF, THRA, THSD7A, TIMP3, TLE1, TLE2, TLN2, TMEM259, TNIK, TNK2, TNRC18, TNS1, TOX3, TRABD, TRPM3, TSC22D1, TSC22D2, TTC8, TTR, UBE4B, UNC5D, USH1C, USP25, UTY, VEGFC, VPS39, WBP1, WSCD1, WWTR1, ZC3H7B, ZCCHC24, ZMAT4, ZMIZ1, ZMYM2, ZNF385D, ZNF462, ZSWIM8

Column: mmc4.xlsx-snRNA-seq_Cluster_5-Symbol
Genes (316): ABCC4, ABHD2, ABL2, ACE, ACER3, ADAMTS3, ADCY1, ADGRA2, ADGRV1, AFF2, AGAP1, AHCYL2, AK6, AKAP13, ANK2, ANKAR, ANKRD12, ARF4, ARHGAP39, ARHGAP42, ARHGEF26, ARHGEF3, ARHGEF4, ARL6IP5, ARMC9, ARRB1, ASTN2, ATG7, ATP8A2, AUH, BCL2L1, BICD1, BICRAL, BLTP1, C2CD2, C6orf136, C9, CACNA2D1, CACUL1, CAMK2G, CAMSAP1, CAPRIN2, CASP6, CATSPER2, CCDC82, CCDC85A, CCDC88C, CCNJL, CDC5L, CEP104, CEP120, CEP170B, CFAP95, CHN1, CLUH, CMTR1, CNBD2, CPEB4, CPLANE1, CSNK1G1, CTNNBL1, CWC25, DDB1, DENND2A, DENND5B, DGKD, DHDDS, DMXL1, DNAH7, DNAJA3, DOCK4, DRC3, DRD4, DUSP8, DYNC1LI1, EEIG2, EEPD1, ELAPOR2, ENO2, EPB41L3, EPB41L4A, EPHA5, ETFA, EVI5, EYA2, FAAH, FAF2, FAM135B, FAM13A, FAM184B, FAM20B, FBXO36, FLOT1, FMN1, FMN2, FRMPD1, FRY, FTO, FYCO1, GAB2, GABBR2, GABRA5, GALNT13, GBE1, GKAP1, GLDC, GNAT2, GNB1, GOLIM4, GRID1, GRK7, GTF2IRD1, GUCA1B, GUCY2D, HS3ST3B1, HS6ST1, HSPA12A, IFNAR1, IGSF9, IMPG1, INPP5F, IPMK, JAM2, JARID2, JPH1, KANSL1L, KCNB1, KCTD9, KIF13B, KIF21A, KIF9, KIRREL1, LAMB4, LIMCH1, LIMK2, LMTK2, LNP1, LPIN1, LRFN2, LRRC39, LUC7L3, LUZP2, MAML3, MAN1A2, MAP3K3, MAP3K5, MARK4, MEMO1, MERTK, MGAT5, MIDEAS, MOB2, MOK, MREG, MROH1, MRPS31, MT-ATP6, MT-CO1, MT-CO2, MT-CO3, MT-CYB, MT-ND4, MTHFD1L, MTSS1, MTUS1, MYO10, NCKAP5, NCOR2, NEDD4, NEGR1, NEK11, NEURL1, NHSL1, NIM1K, NKTR, NOL4L, NOS1AP, NPHS2, NPTX1, NUP155, OCA2, ORAI2, OSGEPL1, PALB2, PARP1, PCDH15, PDE4DIP, PDE6A, PELI2, PGP, PHTF2, PKP4, PLCD4, PLCXD2, PLEKHA6, PLEKHB1, PLIN4, PPFIA2, PPFIBP2, PPP2CB, PRIMPOL, PRKDC, PRTG, PRUNE1, PTPN1, QRICH2, RAB11FIP3, RAB3C, RABEP2, RAD23B, RASA3, RASSF4, RDH12, RECK, REST, RGR, RGS20, RGS9, RHOBTB1, RNF157, RNF180, RNF217, RNFT2, RPGRIP1, RUBCN, RXRG, RYR2, SAMD7, SCD5, SCML2, SDK2, SEC63, SERAC1, SGCD, SGIP1, SIK2, SLC12A6, SLC16A10, SLC20A2, SLC4A4, SLC4A7, SLC6A6, SLC6A9, SLC7A2, SLC9A9, SMAD5, SMARCB1, SND1, SORCS1, SOS1, SP3, SPATA6, SPTBN5, SRRM4, SSH2, SSX2IP, STK3, STPG4, STX8, STXBP1, SULF1, SUPT6H, SVIL, SWAP70, SYNE2, SYNE3, TANC1, TANC2, TARS3, TBC1D22B, TBC1D4, TEAD1, TENM3, TFRC, TGFB2, TLN2, TMEM108, TMEM201, TMTC4, TNIK, TNRC18, TRIM36, TRPM3, TSC22D2, TSPAN5, TTC23L, TTC28, TTLL5, TTR, TULP1, UBTD1, UEVLD, UMAD1, UNC79, USP20, USP43, VASH1, VAT1L, VPS13B, VTI1A, VWCE, WIPF1, WNK2, WSB1, WSCD1, WWOX, XKR7, XPA, XPO4, XYLB, ZER1, ZNF385B, ZNF536, ZNF732, ZNF787, ZRANB1
